Source: Rummagene, which extracts columns of genes from supplementary tables. Genes are given as human symbols even where the study used another organism, and not in the table's order.

Genes (9): CD274, CD33, CEACAM8, CSF3R, FUT4, MME, PTPRC, SELL, SLC2A1
Column: fimmu-13-1012310.nxml--Unnamed_0

Paper: PMC9560797
